Source: Rummagene, which extracts columns of genes from supplementary tables. Genes are given as human symbols even where the study used another organism, and not in the table's order.

Genes (8): ASXL1, CREBBP, CUX1, GNAS, PRDM1, SETDB1, SUZ12, TET2
Column: 40246_2025_Article_757.nxml-Table_1-Gene

Genes (16): ATM, BCL11B, BCOR, BCORL1, BIRC3, BRAF, BRCC3, CARD11, CBL, CD58, CD79B, CREBBP, CUX1, DDX3X, DNMT3A, EZH2
Column: 40246_2025_757_MOESM4_ESM.docx-0-ASXL1

Genes (15): GNAS, GNB1, IDH2, IKZF1, JAK2, KDM6A, KIT, KRAS, LUC7L2, MPL, MYD88, NRAS, PPM1D, PRDM1, PRPF40B
Column: 40246_2025_757_MOESM4_ESM.docx-0-FLT3

Genes (16): RAD21, SETD2, SETDB1, SF1, SF3B1, SMC3, SRSF2, STAT3, SUZ12, TET2, TNFAIP3, TNFRSF14, TP53, U2AF1, ZNF318, ZRSR2
Column: 40246_2025_757_MOESM4_ESM.docx-0-PTPN11

Genes (27): ASXL1, ATM, BCL11B, BCORL1, BRAF, CARD11, CREBBP, CUX1, DDX3X, DNMT3A, FLT3, GNAS, IDH2, KIT, LUC7L2, NRAS, PRDM1, PRPF40B, SETD2, SETDB1, SF1, SF3B1, SMC3, SUZ12, TET2, TNFRSF14, ZNF318
Column: 40246_2025_757_MOESM4_ESM.docx-1-Hugo_Symbol

Paper: PMC12067743
